Paper: PMC12260434
Source: Rummagene, which extracts columns of genes from supplementary tables. Genes are given as human symbols even where the study used another organism, and not in the table's order.

Column: pnas.2423349122.sd01.xlsx-All_proteins-Ensembl_ID
Genes (85): PIP, H2AZ2, H4C6, H2AZ1, H1-4, TRA2B, H2BC12L, ECPAS, SYNCRIP, LMNA, ACP3, H1-1, ALYREF, MATR3, H1-6, KRT25, H2BC13, FAM91A1, KRT38, KRT6B, SNRPD2, FUBP1, H2BC12, SF3B2, H2BC18, H2BC5, H2AC20, H3C13, PRSS1, RACK1, HNRNPDL, HRNR, HNRNPL, MAGOHB, KRT81, KRT80, KRT9, KRT1, HNRNPA2B1, EIF5AL1, KRT10, SNRPA, KRT32, SRSF3, SRSF7, H3-4, KRT37, FLG2, KRT86, KRT2, H2BC4, AHNAK, H3-3B, KRT83, SEMG1, SNRPB, ALB, KRT26, MAGOH, EIF4A3, NNT, TADA2B, H1-5, KRT14, H2BC1, VIM, HNRNPA3, ILF3, HNRNPH3, HMGA1, KRT18, SNRPN, H2BC14, RPL35A, SEMG2, KRT24, EIF5A, KRT35, KRT85, KRT77, H2BC15, ANXA6, RPL4, H2BC9, SNRPC

Column: pnas.2423349122.sd01.xlsx-All_proteins-Gene_Name
Genes (86): KRT85, KRT83, KRT35, HNRNPA3, NNT, HNRNPA2B1, SEMG1, TADA2B, H3-3B, H2BC12L, H2BC1, H2BC13, SNRPC, KRT37, KRT81, LMNA, EIF4A3, FUBP1, SNRPN, SEMG2, KRT9, KRT32, H3C13, H1-1, H1-6, H2BC18, RPL4, KRT2, H2BC15, HNRNPH3, SNRPD2, H4C6, SNRPB, SYNCRIP, KRT1, KRT14, KRT18, HMGA1, KRT77, HNRNPL, KRT38, ECPAS, AHNAK, HRNR, ACP3, MAGOH, RACK1, KRT86, SRSF7, ANXA6, KRT24, EIF5A, H1-4, SF3B2, FLG2, KRT80, H2AZ1, H2AC20, ILF3, RPL35A, MATR3, EIF5AL1, KRT10, KRT26, H2BC4, H3-4, H2BC14, PRSS1, HNRNPDL, H1-5, KRT6B, H2AC18, VIM, MAGOHB, FAM91A1, SNRPA, H2BC12, SRSF3, H2AZ2, ALB, TRA2B, PIP, H2BC5, KRT25, H2BC9, ALYREF

Column: pnas.2423349122.sd01.xlsx-Spliceosome_protein-Ensembl_ID; pnas.2423349122.sd01.xlsx-Spliceosome_protein-Gene_Name
Genes (26): HNRNPH3, SYNCRIP, TRA2B, EIF5AL1, SNRPA, SF3B2, SRSF3, MAGOH, HNRNPL, RPL4, SNRPC, HNRNPA2B1, ILF3, SNRPD2, HMGA1, TADA2B, SNRPB, RPL35A, HNRNPA3, HNRNPDL, ALYREF, SRSF7, EIF5A, MAGOHB, EIF4A3, SNRPN

Column: pnas.2423349122.sd02.xlsx-AD_Library-ENSG_ID
Genes (133): BCAS2, SF1, RBFOX2, PPWD1, U2AF1L4, AAR2, LSM4, HNRNPA0, SMNDC1, FAM50A, MFAP1, SNRPC, SNRNP48, ELAVL1, TSEN34, SART1, SNW1, WDR77, SF3B1, SRSF5, CLNS1A, RNF113A, SNRNP70, CCDC12, C9orf78, SAP18, PHF5A, UBL5, GEMIN8, PRPF4, U2AF1, GTF2F2, SNU13, PCBP2, POLR2G, LIME1, RBM17, RNF113B, NCBP2, U2AF2, SREK1, POLR2L, PPIH, CDK10, PSPC1, SNRPF, DDX39A, MTREX, DHX38, TFIP11, NOVA1, POLR2E, HNRNPR, HNRNPK, RBPMS, SNRNP25, NCBP2L, SF3B6, SNRNP27, LSM6, PCBP1, NUDT21, SNRPA1, SNRPD3, LSM3, RBM7, DCAF4, FRA10AC1, DDX20, RBM10, MAGOH, MYOD1, PPIL4, SNRPG, SRSF7, PPIL3, GEMIN7, CTNNBL1, TXNL4A, RHEB, BUD31, RBMX, POLR2I, FAM32A, TXNL4B, ESS2, ZNF830, SF3B5, RNPS1, SNRNP40, POLR2K, PPIL1, POLR2C, DDX5, CSTF3, WBP4, POLR2J, HNRNPF, SYF2, ZMAT2, HMX2, NOSIP, LUC7L3, SNRPD1, SNRNP35, SRSF1, LUC7L2, WDR33, PRPF18, HNRNPC, KHDRBS2, LSM7, SNRPB2, SF3B4, PRPF6, GCFC2, SNRPA, SUGP1, SRSF3, CPSF4, SNRPD2, SRSF9, TRA2B, HNRNPD, DBR1, POLR2H, PQBP1, LSM8, PRPF38A, POLR2F, SNRPB, DDX46, CLP1

Column: pnas.2423349122.sd02.xlsx-AD_Library-Gene_name
Genes (136): PPIL3, SNW1, GTF2F2, SF1, FAM50A, SNRNP35, HMX2, PRPF18, GEMIN8, POLR2I, SNRPG, DDX39B, POLR2G, HNRNPF, SART1, LSM2, RBPMS, CDK10, POLR2K, DDX5, TFIP11, PPIL4, NOVA1, RHEB, SMNDC1, HNRNPD, PPIH, NOSIP, POLR2H, TSEN34, NCBP2, LUC7L3, AAR2, MYOD1, POLR2E, PCBP2, SREK1, SNRNP25, SRSF3, SNRPD3, DCAF4, HNRNPC, SNRPD1, RBMX, CTNNBL1, SNRPA, UBL5, CCDC12, HNRNPR, DDX46, PSPC1, SUGP1, PRPF38A, LSM3, SNRPC, DDX20, ZMAT2, CLP1, PRPF4, SNRNP40, RNPS1, SRSF7, PCBP1, WDR77, WBP4, MFAP1, SF3B1, RBM10, DHX38, DDX39A, TXNL4B, LSM4, HNRNPK, RBFOX2, FRA10AC1, LIME1, ELAVL1, PRPF6, SNRNP48, BCAS2, LSM7, U2AF1, NCBP2L, GCFC2, WDR33, BUD31, SF3B4, POLR2F, RBM7, SAP18, HNRNPA0, NUDT21, SYF2, SNRPD2, TRA2B, SNRNP27, SNU13, POLR2J, SNRNP70, SRSF5, SRSF1, CWC25, SF3B6, CSTF3, U2AF1L4, MAGOH, SNRPA1, CPSF4, PPWD1, TXNL4A, POLR2L, FAM32A, SRSF9, ESS2, PPIL1, RNF113A, DBR1, PHF5A, CLNS1A, LSM6, SNRPB2, GEMIN7, RBM17, RNF113B, SF3B5, LSM8, C9orf78, POLR2C, SNRPB, SNRPF, PQBP1, KHDRBS2, U2AF2, LUC7L2, ZNF830, MTREX

Column: pnas.2423349122.sd04.xlsx-Immune_response_GO-Unnamed_2; pnas.2423349122.sd04.xlsx-Immune_response_GO-Unnamed_3
Genes (163): RPS19, MPEG1, SLC11A1, CLEC7A, PTAFR, KYNU, CXCL16, GNL1, GBP2, ZYX, PTPN6, TRIM28, RNASET2, TAP1, STAT1, NUB1, ERAP1, IFITM1, C2, MYD88, RNF166, IFITM2, TUBB, IFIT1, IFI6, ZDHHC5, GBP5, ARHGEF2, APOBEC3A, DDX60, CLP1, RELB, GRN, GPR183, CYBC1, PNP, CEBPG, IRF5, ST3GAL1, FCGR1A, PSEN1, THBS1, IFI44L, NCF1, PARP14, IFIT3, BCL10, IRF7, STING1, CLEC5A, LILRB2, CD86, SP2, NFIL3, CTSH, MICB, HLA-DQB1, CD14, TNF, CTSL, CCR1, DYSF, CD55, IFITM3, NCF2, CLU, IL1RAP, LAIR1, HERC5, RSAD2, PPP1R14B, OAS3, SLC15A4, IL12RB1, SP100, MEF2C, LILRA6, CSF2RB, LILRB3, GAPT, LRP1, RAB43, DDX21, HLA-A, IFI35, CORO1A, CXCL3, TLR2, CXCL1, ORAI1, MTOR, HMGB1, TRIM13, APBB1IP, C5AR1, TMEM33, CD47, MARCHF1, BCL3, PSTPIP1, CR1, FCAR, IL6, ITFG2, PARP9, SFPQ, GAPDH, LGALS3, MX2, B2M, STX4, SECTM1, PTGER4, PCBP2, ANKHD1, CYSLTR2, NOTCH2, CLEC4D, RC3H2, JAK3, FAU, IRF1, FFAR3, GBP1, DHX58, FTH1, PDCD1, ZBP1, CSF1, DCLRE1C, STAT3, IFI44, CNIH1, SHFL, NAIP, SIRPA, ISG15, BCL6, TLR4, CNPY3, SHMT2, CCR5, NR4A3, CARD9, IFNAR1, TRAF6, SERPINB9, CXCL2, CCL2, FBXO38, INPP5D, SERPING1, LST1, LILRB1, CYBB, OASL, ZDHHC18, LYZ, CD164, STX8, HLX, CD1D, DBNL

Column: pnas.2423349122.sd04.xlsx-Inflammation_response_GO-Unnamed_3; pnas.2423349122.sd04.xlsx-Inflammation_response_GO-Unnamed_4
Genes (60): NOTCH2, RELB, SLC11A1, FPR2, GRN, F3, PLSCR1, LYZ, FFAR3, CD14, IL6, FUT4, HIF1A, SIGLEC1, PTGER4, NFE2L2, IL1RAP, CXCL1, NAIP, CXCL2, AIMP1, STAT3, CCL2, PTAFR, MYD88, CCR5, SERPINA1, THBS1, IRF5, IRAK2, LRP1, OGG1, CXCL3, TLR2, PSTPIP1, CD44, MAPKAPK2, BCL6, CLU, PSEN1, TFRC, CCR1, CYBB, C5AR1, FCGR1A, TNF, S1PR3, CSF1, CLEC7A, ADORA2A, MT1X, NFKBID, TLR4, HMGB1, GBP5, CHST2, MTOR, THEMIS2, HDAC7, FPR1

Column: pnas.2423349122.sd04.xlsx-primary_metabolic_GO-Unnamed_3; pnas.2423349122.sd04.xlsx-primary_metabolic_GO-Unnamed_4
Genes (805): SRSF11, CTSD, TINF2, METTL17, ZKSCAN8, KYNU, PPP1R9B, GMPR2, SGSH, HIRA, DCLRE1C, TRIM28, NDUFB8, ELL2, PRDM4, MYC, SNX5, DNASE2, IMPDH1, DPF2, PPIH, ZFAND2A, COIL, FTO, CISH, BLOC1S1, CPSF6, SQLE, PLRG1, CCNH, HHEX, NAA10, GRK2, EPC1, DPH3, CITED4, MSC, RPL15, EPM2AIP1, KCTD5, PTPN6, ARID3A, HNRNPH3, SERTAD2, CMPK2, INTS3, TALDO1, GALNT4, FAM20C, THAP11, AK2, KAT2A, SDHD, CSF2RB, RPS27, MGAT4B, SPCS3, LPCAT3, CDC42BPB, CCNB1IP1, RRBP1, PPP1R2, PRMT2, LUC7L3, USP3, PER1, C5AR1, ZNF768, RUNX1, DUSP5, NAPRT, DCAF8, RCN3, CDS2, RNH1, NPEPPS, DSE, ATG12, SMCHD1, GMPR, HK3, RPS23, ANAPC16, MAML1, WDR43, ASTL, FOXO1, SEC11C, DCTPP1, MAFF, SYF2, ATP5F1D, ADA2, ID1, MAEA, IRF7, PHF20, IRF9, SOAT1, UBXN11, UAP1L1, PDE4B, RAD21, RPL23A, GAPDH, RPRD1A, SP3, NUAK2, PPID, RTF1, CAPNS1, USF1, PARP14, SETD7, MED13L, ASAH1, ACOT9, SMARCE1, RPF1, SMARCD2, CASP3, SDF2L1, GALC, MGAT1, EGR3, RARA, RBM15, RPS17, TSLIG2, PPP1R3D, CHMP7, DAGLB, SLC5A3, DDIT3, MYD88, HNRNPC, ZDHHC7, OAS3, RBM4, SH3BGRL, OGG1, ID2, ISCA1, HSPA5, GARS1, SQSTM1, PLSCR1, SAE1, NDUFV2, TLR4, C2, ELF2, GTF2I, RNF145, CRKL, HNRNPH1, ELK3, TAOK3, EZH1, MECP2, SRGN, ISG15, RNF126, CRBN, GLRX, PEMT, BAZ2A, PRKAB2, ING3, TMUB2, SBF1, DUSP12, CLPX, RPS19, DUSP11, CREBZF, RP9, PNPT1, APOBR, IRAK2, TRMT1, ABCD1, RPS8, ACAA1, CLNS1A, PHF10, ADPRH, OXSR1, ATG16L2, CTSH, MAPKAPK2, CLK3, PRKAG2, TRIM39, ANAPC1, MXI1, GK3, PARP9, ZC3H7A, PHKG2, BFAR, MDM2, PARP10, USP10, PPIL4, PNP, RPL17, TNF, HMGB1, GTF2H2, PSMA5, DCP2, HERPUD1, IKZF1, TET2, C9orf78, RRS1, KLHL8, SAT1, POLR3GL, SMAD7, DHX34, WDR82, NEURL1, CTSL, PRP4K, SDCBP, BNIP3L, PLK2, RBM6, DIP2A, LSM10, NUDT4B, QKI, MYG1, ETS2, PHF12, RNF44, ATP5MF, USP15, NSA2, PNPLA8, CHST2, CS, DCUN1D3, BACH1, RPS3A, RPL29, RPS7, IDH3G, FOSL2, PLBD2, GLUL, RPL5, STAT1, SNRPA, POLR1D, VPS28, YTHDC1, RSL24D1, CNBP, CC2D1B, RXRB, MTF1, GDPD5, TFAM, DPYD, TKT, DPEP2, SNRPA1, UBQLN4, QARS1, USPL1, MAP3K1, GOLGA2, FOXO4, MSL1, DDX5, ZBTB33, PBX2, VSIR, NAAA, ATP5F1B, TRMT10C, PGGT1B, HPSE, GTF2H2C, ADH5, FBXO38, UBA7, RLF, RNF152, MRPL20, RNF213, TSPAN14, TLE5, ZCCHC7, ECHS1, HIPK3, GLB1, RBM19, SPIDR, FOSL1, RCOR3, SLC16A3, RPL23, CLN3, ZNF124, TSN, CCL2, CDKN2D, MXD4, ZEB2, NDUFS3, PPM1A, PPP3R1, TMEM59, CAPN10, PGPEP1, TYMP, GID8, PCMTD1, NFE2L2, ABCA1, UBAC1, CRTC2, TAF7, NAA16, SORL1, MED11, IP6K2, MTREX, RB1CC1, ZC3H15, VPS9D1, RNF169, RPP30, DUSP6, BABAM2, FBXL3, ZNF672, CHFR, IVNS1ABP, UVRAG, RHOQ, NAB1, MAP3K3, CTDP1, ZNF644, RPL36A, LRRFIP1, IKZF5, ABRAXAS2, CEBPG, INO80B, NRG1, RC3H2, SNRPD3, PSKH1, TERF2IP, NR4A3, EIF4A2, SEC11A, KDM3B, MEX3C, SRSF2, CSRNP1, VIRMA, ZRSR2, PIAS1, REPIN1, SMAD4, ARID4A, CLP1, ASB7, ELF1, MLX, PSMC6, MAFB, HBP1, FAAH, RPS12, PLCB2, MED28, DBP, B3GNT5, MRPS30, GAS6, SRSF9, UQCRC2, MAP3K11, ERAP1, ATXN2L, IRF1, STK17B, RPS9, CASP2, ID3, UHRF2, ZNF24, NPLOC4, MAP4K4, RAF1, ARRB2, UBE2M, FEM1B, SLC22A4, AOAH, NSFL1C, PDPK1, PLBD1, APOBEC3A, EIF4B, TAF2, PARP8, BRD2, FOXN2, ZBTB11, SCAF4, DIDO1, ABHD16A, ABT1, NDUFS5, SP100, MPP1, ZCCHC8, JAK3, IRF5, SIN3B, MRPS24, KLHL21, MRPS25, AHR, ZNF266, NCBP1, YOD1, DDX39B, HMGCL, PSMB1, ANPEP, ENO1, RPL22L1, CYP2S1, MIDEAS, ZNF791, RABGGTB, ASNSD1, SOX4, DHPS, RBMX, ATP5MK, RPS24, NADK, LRP1, SFPQ, SNAI3, RPS27L, RTRAF, ST3GAL1, ACIN1, LMO2, ZDHHC18, EEF1D, ARK2N, SRA1, NDUFV1, CES1, CBLL1, INPP5D, ZNF267, GTF2B, CEBPD, NEDD4, MAST3, EIF2S3, HELZ2, VEZF1, SGK1, BRIX1, ATN1, XRCC4, NR1D1, BCOR, KHDC4, ARID5B, PRKX, DENND3, SAMD4B, ABHD10, PFDN5, CTSA, NUDT4, CCNT2, ENGASE, UBE2V1, GTF3A, RNASET2, HECTD4, MED21, NPL, LIPN, ALDOA, CERS2, WIPI2, DDX21, ATP5MC1, SRSF5, LARP1, NARS1, LITAF, INPP5B, MAN2C1, MXD1, WTAP, COASY, DUSP10, ILKAP, HSP90B1, ZDHHC5, CREM, RNF166, DDX41, VPS18, RNF24, XRCC1, ARID1A, ZHX1, SDE2, DGKZ, SIAH1, UBC, METAP1, ZBTB2, PDLIM2, NR1D2, PAFAH1B2, ELOVL5, LGALS3, NDUFS8, INPPL1, MTOR, EIF2B1, WSB1, NOB1, PNPLA2, CAST, USF2, SSBP1, STT3B, CYP1B1, RNF220, HIF1A, NDUFB9, CMPK1, DYRK2, FAU, PIP4P2, CELF1, UBE2W, ZNF408, ACTB, NR1H2, SMG5, USP21, RPL27, PEX2, ANKZF1, LPCAT1, RCOR1, PIAS3, SENP6, WDSUB1, CDK12, GPAA1, NSUN5, NKTR, EPHX1, ZNF516, BTG1, UBE2S, CLN8, NCK1, CREBRF, MEAF6, ZNF746, GLA, TBC1D10A, HLX, CTSZ, TRAM1, DUSP7, CDC73, SHMT2, PDIK1L, KLHL12, RPL39, PIP5K1A, UBE2O, GPBP1L1, EDF1, ZBTB34, MRPL44, SPPL2A, RAD23B, MED4, ZNF394, RNPEP, PCMTD2, UBA3, OTUD5, STAT3, RING1, CARM1, SMARCD3, MBD4, POMK, FKBP1A, SELENOS, SULT1A1, PTPRE, DDAH2, PAIP1, ZNF319, RPS13, UBXN7, YY1, MARCHF1, METTL9, SMAD5, ACBD3, JAZF1, SAMD8, PHLDA1, TBXAS1, UBE2G1, BCL3, RNASEK, COPS2, NEU4, PPP4R3A, TFB2M, RNF31, MAX, PNN, RAB7A, EIF5A, TRAF6, NAMPT, CHMP6, RNF187, CTDSP1, AUP1, EGR2, ARRB1, ZER1, APRT, INTS11, RPS2, KLHL24, POFUT2, NFIL3, RPL18, EEF1B2, BCL10, APEX1, POLR2J3, B2M, MAPK7, TADA1, MTMR14, MINDY1, MAN1A1, CWC15, PTPRC, SRSF8, SULT1A3, SP1, LACTB, NABP1, HMGCR, PPP4R3B, SLC35D2, TARDBP, MCRS1, ACTR5, PNRC2, GTF2F2, RNF175, GK, ADI1, MBTPS1, F3, RMND5A, FBXO11, PSMB3, FUT4, PSEN1, MGAT4A, RPL21, TUT7, PRDX4, USP18, TRMT6, OTUD1, RPE, POLR2C, HDAC7, PPTC7, HSPA8, CLU, SP2, NHLRC3, ZC3H13, KLF5, RPS27A, WDR48, DDX3X, RAB12, MRPL16, ZFP91, INTS10, KMT2B, B4GALT5, THBD, THBS1, PLAGL2, AGPAT3, KPNA6, HERC5, PIH1D1, BCL6, RELB, MRPS15, UBE2H, PGD, NUB1, DDX39A, NDUFS2, KDM4C, DTX4, MEF2C, VCPIP1, U2AF1L4, CHSY1, UBE2E2, STAT5A, SCPEP1, EIF3C, NAT9, DR1, NSRP1, ZNF770, ZNF280D, MKRN2, CALR, MRPS35, TLE3, PTCD3, RPL9, RNF103, BRAP, SMARCA5, OS9, LSM7, CIAO2B, SLC39A8, CREB3L2, TRIM13, TLR2, SMN1, PSAP, PCBP2, MRPL34, ZFP36L1, EIF3K, PWP1, GNAI3, B3GALT4, G6PD, RPL22, CNOT2, EREG, CNOT7, RPL8, TAF8, ZNF296, RPL27A, PRMT1, GTPBP2, BRD4, LDB1, RNF113A, MRNIP, STK24, WSB2, SPOPL, EIF4G2, AIMP1, TATDN2, AGO2, GSTP1, UBE2G2, ZDHHC12, DCAF16, RBMX2

Column: pnas.2423349122.sd04.xlsx-spliceosome-Unnamed_3; pnas.2423349122.sd04.xlsx-spliceosome-Unnamed_4
Genes (42): SRSF11, RBMX2, SYF2, HNRNPC, LUC7L3, PCBP2, IVNS1ABP, MTREX, LSM7, DDX5, ZRSR2, PPIH, POLR2C, SNRPA, RBM15, CLP1, SNRPA1, SDE2, SNRPD3, RBMX, C9orf78, CCDC12, CLNS1A, CWC15, HNRNPH1, HSPA8, NCBP1, DDX41, SFPQ, RNF113A, DDX39B, LENG1, SRSF9, SRSF2, U2AF1L4, DDX42, PLRG1, SRSF5, DDX39A, PPIL4, SMN1, GTF2F2
